Paper: PMC6207866
Gene lists read by software from the paper's tables and supplementary files (Rummagene). Names were converted to human gene symbols, whatever the organism studied; row order is not kept.

Column: BMRI2018-7501042.nxml--Unnamed_1
Caption: from [27]. The disease-causing genomic variants to be analyzed using DeepBind are summarized in **Table 3**  Information of the disease-causing genomic variants used in the experimentGenome variantSP1TCF7L2GATA1GATA4RFX3GABPA
Genes (6): GABPA, GATA1, GATA4, RFX3, SP1, TCF7L2
